Paper: PMC6096112
Source: Rummagene, which extracts columns of genes from supplementary tables. Genes are given as human symbols even where the study used another organism, and not in the table's order.

Column: ol-16-03-3715.nxml--Unnamed_2
Caption: the IHH4-M cells and 479 mRNAs had a low expression in the IHH4-M cells. **Table III**  The 20 mRNAs with the largest expression differencesmRNACDR1GUCA2BLINC00632FAM71E1SH3BGRLUNC5DGREM1SPEF2ESRP1MECOMALOX15P1TIAM1JAKMIP2GPR126SYNE1FOXP2TMPRSS3CALCA
Genes (10): CCBE1 CD82 ELF3 F2RL2 FAM110C FZD4 MECOM OASL PAPPA2 TPO

Column: ol-16-03-3715.nxml--Downregulated_mRNAs
Genes (17): ADORA2A AQP9 ATP8A2 CEMIP ELF3 EQTN ERVV-2 FZD4 GCNT3 KCNMB4 PI3 RCSD1 SAA1 SAA2 SAA4 SLC6A7 TMT1B

Column: ol-16-03-3715.nxml--Unnamed_5
Genes (15): ADGRG6 CALCA ESRP1 FOXP2 GARIN5A GREM1 GUCA2B JAKMIP2 MECOM SH3BGRL SPEF2 SYNE1 TIAM1 TMPRSS3 UNC5D
